Paper: PMC8428129
Source: Rummagene, which extracts columns of genes from supplementary tables. Genes are given as human symbols even where the study used another organism, and not in the table's order.

Column: 12967_2021_3059_MOESM1_ESM.docx-2-Antibodies_name
Caption: China and Biosense Technologies (Guangzhou, China) designed and synthesized the mimics and inhibitor of miR-472**1**  Additional file 1: Table S1. The sequences used in this study. Table S2. The primers used in this study. Table S3. A list of antibodies used for WB, ChIP, EMSA, IF and IHC. Table S4. The sequences used in Electrophoretic mobility shift assay
Genes (5): SNAI1 ZEB2 FOXA1 NANOG ZEB1
